Paper: PMC7479143
Source: Rummagene, which extracts columns of genes from supplementary tables. Genes are given as human symbols even where the study used another organism, and not in the table's order.

Column: 41392_2020_Article_300.nxml--Target_gene
Caption: indicated that circRNAs increased cancer drug sensitivity. For example, Li et al. showed that circ_000**2**  Noncoding RNAs in cancer drug resistanceABCG2, ERCC1PTP1BKEAP1CDKN1B, ING5GPR78NOTCH3ABCB1, XIAPN-cadherin, Vimentin and E-cadherinPTENGATA6MGST1, MGST3, GST-ω1, ABCG2ZFP91, ATG5, ATG12, HIF-2αTSPAN3ULK1PIK3R3RAB5A and ATG4DPIK3R1LC3I/II, p62 and XIAPHOXA9TGF-αFOXR2STAT3GRB2, FOXO1, and FOXO3FOXO3aPBLD
Genes (14): NOTCH3, PBLD, PTEN, TSPAN3, PTPN1, KEAP1, FOXR2, PIK3R3, ULK1, GATA6, HOXA9, STAT3, GPR78, PIK3R1
